Paper: PMC8788113
Source: Rummagene, which extracts columns of genes from supplementary tables. Genes are given as human symbols even where the study used another organism, and not in the table's order.

Column: 12985_2022_1745_MOESM2_ESM.xlsx-Table_S4-Unnamed_8
Caption: The reassortant WSN-H1N1/A**2**  Additional file 2: Table S1. Specific indexes (Barcodes) for reassortant viruses from different hosts. Table S2 Primer sequence for segment amplification of HA gene. Table S3 Total substitution frequency (Fi) at every location at HA ORF region. Table S4 The summary of mutation information. Only the locations with Fi > 0.01 were listed. Table S5 The genetic distances of HA from reassortant viruses and WSN strain
Genes (15): ATM CAT FLVCR2 GAA GCA GGT1 GLS GLYAT ITGA2B MPG PCYT1A QPCT SERPINA1 SFXN1 TSHZ1

Column: 12985_2022_1745_MOESM2_ESM.xlsx-Table_S4-Unnamed_9
Genes (20): AGA AGT ATM CAT CGA DOCK11 FBN2 GAA GCA GCG GGCT GLS GLYAT ITGA2B MPG SERPINA1 SFXN1 TAT TSHZ1 UGT8
